Source: Rummagene, which extracts columns of genes from supplementary tables. Genes are given as human symbols even where the study used another organism, and not in the table's order.

Genes (6): GPANK1, PRB3, CLIC1, BAG6, C6orf47, MSH5
Column: antioxidants-11-00668.nxml--Groups; antioxidants-11-00668.nxml--Group
Caption: As shown in **Table 7**  Effects of oral administration of probiotic-enriched FCM combined with S. officinalis on antioxidant biomarkers in Streptozotocin-induced diabetes in rats (mean ± SE), n = 6GSH (µg dL−1)G1G2G3G4G5G6G7

Paper: PMC9025180
